Paper: PMC5928194
Gene lists read by software from the paper's tables and supplementary files (Rummagene). Names were converted to human gene symbols, whatever the organism studied; row order is not kept.

Column: 41598_2018_25137_MOESM3_ESM.xlsx-plus_olaparib-Gene_names
Caption: For details on the identified proteins see Supplementary Table S1, Supplementary Datasets S1 and **S2**  Dataset S2
Genes (1408): AAR2, AARS1, AARSD1, AASDHPPT, ABCF1, ABR, ACAD10, ACADVL, ACAP2, ACIN1, ACLY, ACOT9, ACRBP, ACSL3, ACSL4, ACTBL2, ACTL6A, ACTR1A, ACTR1B, ADAR, ADD3, ADPRS, ADRM1, ADSL, AGK, AGPS, AHCY, AIFM1, AIMP1, AKAP12, AKAP8L, AKR7A2, AKR7A3, ALDH18A1, ALDH1A2, ALDH7A1, ALDH9A1, ALDOA, ALYREF, AMBRA1, AMOT, ANGEL2, ANKHD1, ANKRD17, ANKRD63, ANKS1A, ANXA1, ANXA11, ANXA3, ANXA4, ANXA5, ANXA6, AP2B1, AP3D1, APBB1, API5, APPL1, ARCN1, ARHGAP19, ARHGAP21, ARHGEF1, ARHGEF2, ARHGEF7, ARID1A, ARL2, ARL3, ARL6IP4, ARMC9, ARMCX3, ARNT, AS3MT, ASF1B, ASPSCR1, ATAD3A, ATG7, ATIC, ATP1A1, ATP2B1, ATP5F1A, ATP5F1B, ATP5F1C, ATP5F1D, ATP5MK, ATP5PB, ATP5PD, ATP5PO, ATP6V1A, ATP6V1B2, ATP6V1D, ATP6V1E1, ATP6V1F, ATP6V1H, ATXN10, ATXN2, ATXN2L, BAG3, BAG4, BAG6, BASP1, BCAP31, BCAS2, BCCIP, BCKDHA, BCKDK, BCLAF1, BLM, BLTP3A, BLVRA, BMP2K, BRF1, BRIX1, BYSL, BZW1, C1QBP, C1orf35, C2CD2L, C4orf36, CACYBP, CAD, CALCOCO1, CALM1, CALML3, CALU, CAMK2B, CAMK2D, CAMK2G, CAMSAP3, CAND1, CANX, CAPN1, CAPN11, CAPN2, CAPNS1, CAPNS2, CAPRIN1, CAPZA1, CAPZA2, CAPZB, CARD9, CARM1, CARMIL2, CAT, CAVIN1, CBX6, CCAR2, CCDC22, CCDC59, CCDC8, CCDC85C, CCDC86, CCDC88A, CCDC88C, CCDC92, CCNK, CCNT1, CCT2, CCT3, CCT4, CCT5, CCT6A, CCT7, CCT8, CDC42, CDC42EP1, CDC5L, CDC73, CDH13, CDK13, CDK5RAP3, CDK9, CDKN2AIP, CEP170, CEP170B, CEP43, CETN1, CETN3, CFB, CHAF1B, CHCHD1, CHERP, CHKB, CHMP7, CHP1, CHTOP, CIAO2B, CIRBP, CKAP2, CKAP4, CKAP5, CLASP2, CLASRP, CLINT1, CLPX, CLTA, CLTB, CLTC, CLUH, CMC1, CNDP2, COASY, COBLL1, COL14A1, COMMD2, COPA, COPB2, COPS3, COPS4, COPS8, COPZ1, COQ8A, CORO1C, COXFA4, CPLANE1, CPNE1, CPNE2, CPNE3, CPNE7, CPPED1, CPSF6, CPSF7, CPVL, CRACD, CRBN, CREBBP, CRH, CRTC2, CRTC3, CSAD, CSE1L, CSNK1A1, CSNK2A2, CTNNA1, CTNNB1, CTPS1, CTPS2, CUL1, CUL3, CUL4A, CUL4B, CUL5, CXXC1, CYB5R3, DAP3, DARS1, DAZAP1, DBN1, DCAF13, DCAF7, DCAF8, DCN, DCTN2, DCTPP1, DDB1, DDX1, DDX17, DDX21, DDX23, DDX24, DDX28, DDX39B, DDX4, DDX41, DDX42, DDX46, DDX47, DDX49, DDX5, DDX50, DDX56, DDX6, DES, DHRS7B, DHX15, DHX30, DHX37, DHX9, DIAPH1, DIAPH3, DIMT1, DIP2B, DISC1, DMAP1, DNAH10, DNAH7, DNAJA1, DNAJA2, DNAJA3, DNAJA4, DNAJB11, DNAJC10, DNAJC19, DNAJC7, DNM1L, DNPEP, DOCK7, DPM1, DPY30, DPYSL2, DPYSL3, DRG1, DSP, DYM, DYNC1H1, DYNC1I2, DYNC1LI2, EEF1D, EEF1G, EEF2, EFEMP1, EFEMP2, EFTUD2, EHD1, EHD2, EIF2S1, EIF2S2, EIF3A, EIF3B, EIF3D, EIF3E, EIF3F, EIF3G, EIF3I, EIF3K, EIF3L, EIF4A3, EIF4E2, EIF4G1, EIF5, EIF5B, EIF6, EIPR1, ELAVL1, ELOA, ELOB, ELOC, ELP1, ELP3, EMD, EMILIN1, ENAH, ENO1, EP300, EPB41L3, EPB41L5, EPM2AIP1, EPPK1, EPRS1, ERH, ESF1, ESS2, ESYT1, ETF1, EWSR1, EXD2, EXOSC10, EXOSC2, EXOSC3, EXOSC4, EXOSC5, EXOSC6, EXOSC7, FAM120A, FAM193B, FAM204A, FANCI, FARP1, FARSA, FAS, FASN, FAU, FBL, FBLN5, FBRSL1, FBXO21, FCHSD1, FECH, FERMT2, FH, FIP1L1, FKBP4, FKBP5, FKBP8, FLNA, FLNB, FMR1, FOXC1, FTH1, FUBP1, FUBP3, FUS, FXR1, FXR2, G3BP1, G3BP2, G6PD, GADD45GIP1, GALNT2, GANAB, GAPDH, GAPVD1, GARRE1, GART, GBF1, GCN1, GET3, GET4, GFPT1, GIGYF2, GIT1, GLI3, GLMN, GLYR1, GMPPB, GNAS, GNL2, GNL3, GNL3L, GNPAT, GOLGA1, GOLGA2, GOLGA3, GORASP2, GPATCH4, GPATCH8, GPBP1, GPHN, GPN1, GPRIN1, GPRIN3, GPS1, GPX4, GRAMD1A, GRAMD4, GRWD1, GSE1, GSS, GTF2F1, GTF2I, GTPBP4, GTSE1, H1-0, H1-10, H1-2, H4C1, HADHA, HADHB, HARBI1, HAT1, HAUS5, HAUS6, HAUS8, HAX1, HDAC2, HECTD4, HERC1, HERC4, HERC5, HK1, HK2, HMGA1, HMGA2, HMMR, HNRNPA0, HNRNPA2B1, HNRNPA3, HNRNPAB, HNRNPC, HNRNPD, HNRNPDL, HNRNPF, HNRNPH1, HNRNPH2, HNRNPH3, HNRNPK, HNRNPL, HNRNPM, HNRNPU, HNRNPUL1, HOXA5, HOXB4, HP1BP3, HPCAL4, HSP90AA1, HSP90AB1, HSP90B1, HSPA1L, HSPA2, HSPA4, HSPA4L, HSPA5, HSPA6, HSPA8, HSPA9, HSPB1, HSPBP1, HSPD1, HSPH1, HTRA4, HUWE1, HYDIN, HYOU1, HYPK, IARS1, IDH1, IDH3B, IGF2BP1, IGF2BP2, IGF2BP3, IGFALS, IK, ILF2, ILF3, ILK, IMMT, IMPDH2, INF2, IPO11, IPO4, IPO5, IPO7, IPO9, IQCB1, IQGAP1, IQGAP2, IRF2BP1, IRS4, ISYNA1, ITPKC, ITPR3, KARS1, KATNAL2, KCMF1, KDM1A, KHSRP, KIAA1191, KIAA1671, KIF11, KIF5B, KLC1, KLC2, KLC4, KLHL10, KNOP1, KPNA2, KPNA3, KPNA4, KPNB1, KRI1, KRT18, KRT6B, LAMC1, LAP3, LARP1, LARP4, LARP4B, LARS1, LBR, LCP1, LDHA, LIG3, LIMA1, LIMS1, LLGL1, LMNA, LONP1, LRBA, LRCH1, LRCH2, LRPPRC, LRRC14B, LRRC41, LRRC59, LSM12, LTV1, LUC7L, LUC7L2, LUC7L3, LYRM7, LZTFL1, MAGED1, MAGED2, MAML1, MAN2C1, MAP1B, MAP7, MAP7D1, MAP7D2, MAP7D3, MAPK1, MAPK14, MAPK3, MAPK7, MAPK9, MARCKS, MARCKSL1, MARK2, MARK3, MARK4, MAT2A, MAT2B, MATR3, MAZ, MCM2, MCM3, MCM4, MCM5, MCM6, MCM7, MCMBP, MCRIP1, MDC1, MEA1, MED1, MED15, METTL15, METTL17, MFAP1, MFAP4, MICU1, MICU2, MINK1, MKI67, MLF2, MLLT11, MMUT, MOGS, MORF4L1, MORF4L2, MOV10, MPHOSPH6, MPND, MRPL10, MRPL11, MRPL15, MRPL16, MRPL17, MRPL22, MRPL23, MRPL24, MRPL41, MRPL47, MRPL53, MRPL54, MRPS10, MRPS11, MRPS14, MRPS15, MRPS16, MRPS17, MRPS18A, MRPS18B, MRPS2, MRPS21, MRPS22, MRPS23, MRPS24, MRPS25, MRPS26, MRPS27, MRPS28, MRPS31, MRPS33, MRPS34, MRPS35, MRPS5, MRPS6, MRPS7, MRPS9, MRTFB, MSI1, MSI2, MSTO1, MTA2, MTDH, MTFR1, MTFR1L, MTHFD1, MTMR1, MTO1, MTPAP, MTREX, MTUS1, MYBBP1A, MYCBP, MYH10, MYH9, MYL4, MYL6, MYLK, MYLK2, MYO6, MYO9B, NAA15, NAF1, NAMPT, NAP1L1, NAP1L4, NCBP1, NCBP3, NCOA3, NCOR1, NDUFA10, NDUFA5, NDUFA6, NDUFA8, NDUFA9, NDUFAF2, NDUFAF3, NDUFAF4, NDUFB10, NDUFS1, NDUFS2, NDUFS3, NDUFS7, NDUFS8, NEK9, NHSL3, NID1, NIPSNAP1, NISCH, NKAP, NOB1, NOC4L, NOL7, NOLC1, NONO, NOP14, NOP16, NOP2, NOP53, NPEPL1, NPEPPS, NPLOC4, NPM1, NPM3, NSF, NSFL1C, NSUN2, NSUN5, NTPCR, NUAK2, NUCB1, NUCB2, NUCLEOLIN, NUDC, NUDT21, NUFIP2, NUMB, NUP153, NUP205, NUP214, NUP93, NUSAP1, NUTF2, NXF1, NXN, OARD1, OAT, OPA1, OS9, OSBP, OSBPL8, OSBPL9, OTUB1, OXR1, P4HA1, P4HB, PABPC1, PABPC4, PABPN1, PACS2, PADI2, PAF1, PAICS, PAM16, PANK4, PARD3, PARP1, PAWR, PAX8, PBK, PCBP1, PCBP2, PCMT1, PCNA, PDCD10, PDCD2L, PDCD5, PDCD6, PDCD6IP, PDE9A, PDHB, PDIA6, PDS5A, PEF1, PES1, PFAS, PFDN2, PFDN6, PFKFB4, PFKL, PFKP, PFN2, PGAM4, PGAM5, PGP, PHB1, PHB2, PHF10, PHF8, PHGDH, PHKA2, PHKG2, PIK3C3, PINX1, PIP4K2C, PIP5K1A, PITHD1, PKM, PKN1, PKP2, PKP4, PLCD1, PLEC, PLEKHG1, PLOD1, PNO1, PNPLA8, POLDIP2, POLDIP3, POLE3, POLR1C, POLR2A, POLR2B, POLR2E, POLR2H, POLR3F, POLRMT, POP1, POP7, PPA1, PPAN, PPAT, PPFIA1, PPFIBP1, PPIA, PPID, PPM1A, PPM1B, PPM1G, PPME1, PPP1CA, PPP1CB, PPP1CC, PPP1R10, PPP1R13L, PPP1R18, PPP1R7, PPP2R1A, PPP2R1B, PPP2R2A, PPP3CA, PPP3CB, PPP4R1, PRC1, PRDX1, PRDX4, PRKAR1A, PRKAR2A, PRKAR2B, PRKCI, PRKDC, PRMT1, PRMT5, PRMT6, PRPF19, PRPF3, PRPF31, PRPF4, PRPF6, PRPS1, PRPS2, PRPSAP1, PRR14L, PRR3, PRRC2A, PRRC2B, PRRC2C, PSMA1, PSMA2, PSMA3, PSMA5, PSMA6, PSMB1, PSMC1, PSMC2, PSMC3, PSMC4, PSMC5, PSMC6, PSMD1, PSMD11, PSMD12, PSMD13, PSMD14, PSMD2, PSMD3, PSMD4, PSMD5, PSMD6, PSMD7, PSME1, PSME2, PSMG2, PSPC1, PTBP1, PTCD3, PTGES2, PTPN14, PTPN18, PTPN23, PUF60, PUM1, PURA, PYCR2, PYGL, PYM1, RAB11FIP5, RAB18, RAB34, RABEP2, RACGAP1, RAD23B, RAD50, RAE1, RAN, RANBP1, RANBP3, RAP1GDS1, RARS1, RAVER1, RBM10, RBM14, RBM17, RBM25, RBM27, RBM28, RBM3, RBM39, RBM42, RBM8A, RBX1, RCC1, RCN1, RCN2, RCN3, RDH13, RECQL4, RECQL5, REEP4, RENBP, RFC1, RFC2, RFC3, RFC4, RFC5, RIMOC1, RIOX1, RNASEH2A, RNF17, RNF187, RNF5, RNMT, RNPS1, RO60, ROPN1, ROPN1L, RP9, RPA3, RPL10, RPL10A, RPL11, RPL12, RPL13, RPL13A, RPL14, RPL15, RPL17, RPL18, RPL18A, RPL19, RPL21, RPL22, RPL23, RPL23A, RPL24, RPL27, RPL27A, RPL28, RPL29, RPL3, RPL30, RPL31, RPL32, RPL34, RPL35, RPL35A, RPL36, RPL37A, RPL38, RPL4, RPL5, RPL6, RPL7, RPL7A, RPL8, RPL9, RPLP0, RPLP1, RPLP2, RPN1, RPN2, RPS11, RPS12, RPS13, RPS14, RPS15, RPS15A, RPS16, RPS18, RPS19, RPS2, RPS20, RPS21, RPS23, RPS24, RPS25, RPS27, RPS27L, RPS28, RPS29, RPS3, RPS3A, RPS5, RPS6, RPS7, RPS8, RPS9, RPUSD4, RRAS2, RRBP1, RRM1, RRP12, RRP15, RRP1B, RRP36, RSRC2, RTCB, RTKN, RTRAF, RUVBL1, RUVBL2, S100A1, S100A10, S100A2, S100A4, S100B, SACK1H, SAE1, SAPCD2, SART1, SART3, SASS6, SBF1, SBSN, SCLT1, SCO1, SCO2, SCYL2, SDE2, SDF2, SDF2L1, SDF4, SDHA, SEC13, SEC16A, SEC22B, SEC23A, SEC23B, SEC23IP, SEC24C, SEC31A, SEC61B, SEH1L, SENP8, SEPHS1, SEPHS2, SERBP1, SERPINH1, SESTD1, SET, SETD5, SF1, SF3B2, SF3B3, SF3B4, SFPQ, SGPL1, SGPP1, SGTA, SH3GL1, SH3GLB1, SH3PXD2A, SHKBP1, SIPA1L3, SIRAL1, SKA2, SKP1, SLAIN2, SLBP, SLC12A2, SLC16A1, SLC1A5, SLC25A1, SLC25A11, SLC25A13, SLC25A22, SLC25A3, SLC25A4, SLC25A5, SLC25A6, SLC30A9, SLIRP, SLX4IP, SLX9, SMARCE1, SMC1A, SMC2, SMC3, SMC4, SMG7, SMU1, SNAPIN, SND1, SNRNP200, SNRNP70, SNRPB2, SNRPC, SNRPD1, SNRPD3, SNRPE, SNRPF, SNTB2, SNW1, SNX1, SNX18, SNX2, SNX27, SNX5, SNX6, SPA17, SPART, SPATS2, SPIRE1, SPOUT1, SPTAN1, SPTBN1, SQOR, SQSTM1, SREK1, SRFBP1, SRI, SRP14, SRP68, SRP72, SRP9, SRPK1, SRPRA, SRRM2, SRRT, SRSF1, SRSF11, SRSF2, SRSF3, SRSF4, SRSF5, SRSF6, SRSF7, SRSF9, SSB, SSBP1, SSR4, SSRP1, STAT1, STAU1, STAU2, STIP1, STK24, STRAP, STUB1, STX18, SUB1, SUPT16H, SUPT5H, SUPT6H, SVIL, SYNCRIP, SYNE3, TAB1, TAB2, TACC3, TAF15, TAGLN, TAGLN2, TAMM41, TARBP1, TARDBP, TBC1D10B, TBC1D2B, TBC1D4, TBCD, TBCEL, TBL1XR1, TBL2, TBX18, TCEAL8, TCERG1, TCOF1, TCP1, TCP11, TDRD3, TDRKH, TDRP, TECR, TESC, TFAM, TFG, TGM2, THAP11, THRAP3, THUMPD3, TIAL1, TIMM13, TIMM50, TIMM8A, TIPRL, TJP1, TJP2, TLE3, TLK1, TLK2, TLN1, TLN2, TMED10, TMEM41B, TMPO, TNKS, TNPO1, TNPO2, TNPO3, TNRC6A, TNRC6B, TNXB, TOMM70, TOP1, TOP2A, TOPBP1, TOR1AIP1, TP53, TP53BP2, TPD52L2, TPP2, TPR, TRA2B, TRAP1, TRAPPC3, TRIM21, TRIM28, TRIM36, TRIM56, TRIP10, TRIP12, TRMT1, TRMT10C, TRMT112, TRMT2A, TSLIG3A, TSLIG3B, TSR1, TTI2, TTLL12, TTN, TUBA1A, TUBB, TUBB4A, TUBB4B, TUBB6, TUBGCP2, TUBGCP3, TUBGCP6, TUFM, TXNL1, U2AF1, U2SURP, UBA1, UBA2, UBA5, UBAP2, UBAP2L, UBE2M, UBE3C, UBQLN1, UBQLN2, UBR4, UBR5, UBTF, UCHL1, UCHL3, UCHL5, UFD1, UGGT1, UGP2, UPF1, UPF3A, UPF3B, UQCC2, UQCR10, UQCRB, UQCRQ, USO1, USP10, USP14, USP36, USP4, USP5, USP7, USP9X, UTP14A, UTP18, UTRN, VAC14, VARS1, VASP, VAT1, VCL, VCP, VDAC1, VIM, VPS13A, VPS26A, VPS26B, VPS29, VPS35, VTI1B, VWA8, WARS1, WDR1, WDR26, WDR36, WDTC1, WIPI2, WNK1, WRN, WRNIP1, WTAP, XPO1, XPO5, XPO7, XPOT, XRCC1, XRCC5, XRCC6, XRN2, XTBD1, YBX1, YBX3, YJU2B, YLPM1, YME1L1, YTHDC2, YTHDF1, YTHDF2, YTHDF3, YWHAB, YWHAE, YWHAG, YWHAH, YWHAQ, YWHAZ, ZBTB21, ZC3H11A, ZC3H15, ZC3H18, ZC3H4, ZC3HAV1, ZCCHC3, ZCCHC9, ZFHX3, ZFP91, ZFR, ZNF346, ZNF365, ZNF593, ZNF609, ZNHIT6, ZNRF1, ZW10, ZYX

Column: 41598_2018_25137_MOESM2_ESM.xlsx-minus_olaparib-Gene_names
Caption: identified 70 TARG1 interacting proteins with a fold enrichment ≥2 (Fig. 1b, Supplementary Table **S1**)  Dataset S1
Genes (1226): AARS1, AARSD1, ABCD3, ABHD12, ABR, ACAD11, ACAD9, ACADVL, ACAP2, ACLY, ACRBP, ACSL3, ACSL4, ACTBL2, ACTL6A, ACTR1A, ACTRT1, ADD3, ADRM1, ADSL, AFG3L2, AGK, AGPS, AHCY, AIFM1, AIMP1, AKAP1, AKAP12, AKAP8L, AKR7A2, AKR7A3, ALDH18A1, ALDH1A2, ALDH7A1, ALDOA, ALYREF, AMOT, ANKRD13A, ANKRD17, ANKRD24, ANXA1, ANXA11, ANXA3, ANXA5, ANXA6, AP1B1, AP2B1, AP3B1, AP3D1, AP3S1, API5, APOH, APPL1, ARCN1, ARGLU1, ARHGDIA, ARHGEF2, ARHGEF7, ARID1A, ARID3A, ARID3B, ARL2, ARL6IP4, ARMCX3, ARNT, AS3MT, ASPSCR1, ATAD2, ATF7IP, ATG7, ATP1A1, ATP1B3, ATP2A2, ATP2B1, ATP2B4, ATP5F1A, ATP5F1B, ATP5F1C, ATP5MG, ATP5MK, ATP5PB, ATP5PD, ATP5PF, ATP5PO, ATP6V1A, ATP6V1B2, ATP6V1D, ATP6V1E1, ATP6V1F, ATP6V1H, ATRX, ATXN10, B4GALT5, BAG2, BAG4, BAG6, BANF1, BCAP31, BCAS2, BCCIP, BCKDHA, BCKDK, BCL11A, BCLAF1, BLTP3A, BLVRA, BMS1, BRIX1, BSG, BYSL, BZW1, C1QBP, C1orf35, C3, C4orf36, CACNA1F, CAD, CALML3, CALU, CAMK2B, CAMK2D, CAND1, CANX, CAPN1, CAPN11, CAPN2, CAPNS1, CAPNS2, CAPRIN1, CAPS, CAPZA1, CARD9, CAT, CAVIN1, CCAR2, CCDC59, CCDC6, CCDC82, CCT2, CCT3, CCT4, CCT5, CCT6A, CCT7, CCT8, CDC37, CDC42BPB, CDC42EP1, CDC5L, CDC73, CDH13, CDIPT, CDX2, CEBPG, CEP170, CEP170B, CETN1, CETN2, CETN3, CFAP300, CFAP52, CFB, CFTR, CHCHD1, CHD1L, CHD4, CHERP, CHMP7, CHP1, CHTOP, CIAO2B, CISD3, CKAP2, CKAP4, CKAP5, CLINT1, CLPX, CLTA, CLTB, CLTC, CMC1, CNDP2, CNP, COA3, COA7, COL14A1, COPA, COPB2, COPS3, COPS4, COPS8, COPZ1, COX16, COX5A, COX6A1, COX6C, COXFA4, CPNE1, CPNE2, CPNE3, CPNE7, CPPED1, CPSF6, CPSF7, CPVL, CRLF3, CRTC2, CRTC3, CSE1L, CSNK2B, CTPS1, CTPS2, CUL1, CUL3, CUL4A, CUL4B, CUL5, CUX1, CYC1, DAP3, DARS1, DAZAP1, DBT, DCAF7, DCAF8, DCD, DCTN1, DDB1, DDOST, DDX1, DDX17, DDX21, DDX23, DDX39A, DDX39B, DDX4, DDX41, DDX42, DDX46, DDX5, DDX6, DENND4A, DENND4C, DES, DHCR7, DHRS7B, DHX15, DHX9, DIAPH1, DIDO1, DIMT1, DKC1, DNAH7, DNAJA1, DNAJA2, DNAJA3, DNAJB11, DNAJB6, DNAJC10, DNAJC19, DNM1L, DNPEP, DOCK7, DPF2, DPM1, DPYSL2, DPYSL3, DRAP1, DRG1, DSC1, DSP, DYM, DYNC1H1, DYNC1I2, DYNC1LI1, DYNC1LI2, DYNLL1, DYNLL2, EBNA1BP2, EEF1B2, EEF1D, EEF1G, EEF2, EFEMP1, EFEMP2, EFTUD2, EGFLAM, EHD1, EHD2, EIF2S1, EIF3A, EIF3B, EIF3D, EIF3E, EIF3F, EIF3I, EIF3L, EIF4E2, EIF4G1, EIF4G3, EIF5, EIF5B, ELOA, ELOB, ELOC, ELP3, EMD, ENAH, ENY2, EP300, EPM2AIP1, EPPK1, EPRS1, ERBIN, ERC2, ERF, ERH, ESS2, ESYT1, ETF1, EVPL, EWSR1, EXOSC4, EXOSC6, FAF2, FAM162A, FANCI, FARSA, FASN, FAU, FBL, FBLN1, FBLN5, FBXO21, FECH, FERMT2, FHL3, FILIP1, FIP1L1, FKBP14, FKBP8, FLNA, FMOD, FN3K, FNBP4, FOXC1, FTH1, FUS, G6PD, GADD45GIP1, GALNT3, GANAB, GAPDH, GAPVD1, GART, GATA4, GATAD2A, GATAD2B, GCN1, GET3, GIGYF1, GIGYF2, GLUL, GMDS, GMPPA, GMPPB, GNL3, GOLGA1, GOLGA3, GORASP2, GPATCH8, GPS1, GPX4, GRAMD1A, GSE1, GSR, GSS, GTF2I, H1-10, H1-4, H2AC21, H4C1, HADHA, HADHB, HAT1, HAX1, HDAC1, HDAC2, HDGFL2, HELZ, HERC4, HIGD1A, HINT3, HIRIP3, HK1, HLTF, HNRNPA0, HNRNPA1, HNRNPA2B1, HNRNPA3, HNRNPAB, HNRNPD, HNRNPF, HNRNPH1, HNRNPH2, HNRNPH3, HNRNPK, HNRNPM, HNRNPU, HNRNPUL1, HSD17B12, HSDL2, HSF2, HSP90AA1, HSP90AB1, HSP90B1, HSPA1L, HSPA2, HSPA4, HSPA4L, HSPA5, HSPA6, HSPA8, HSPA9, HSPB1, HSPBP1, HSPD1, HSPH1, HUWE1, HYOU1, IARS1, IDH1, IGF2BP1, IGLL1, IK, IKZF5, IL7R, ILF3, ILK, IMPDH2, INF2, INPPL1, IPO5, IPO7, IPO9, IQCB1, IQGAP1, IQGAP2, IRS4, IST1, ISYNA1, ITPR1, ITPR3, JUN, JUND, KARS1, KCMF1, KCTD5, KDM1A, KHDC4, KHDRBS1, KHSRP, KIF11, KIF5B, KLC1, KLC2, KPNA2, KPNA3, KPNA4, KPNB1, KRT15, KRT18, KRT2, KRT6B, LAP3, LARP1, LARP4B, LARS1, LBR, LCP1, LDHA, LEMD2, LIG3, LMNA, LMNB1, LONP1, LRCH1, LRCH2, LRPPRC, LRRC59, LRRC8C, LSM14A, LUZP2, LYAR, LYRM7, LZTFL1, MACF1, MACROD2, MAD2L1, MAGED2, MAN2C1, MAP1B, MAP7, MAP7D1, MAP7D2, MAP7D3, MAPK1, MAPK11, MAPK14, MAPK3, MARCKS, MARCKSL1, MAT2A, MAT2B, MATR3, MCM2, MCM3, MCM4, MCM5, MCM6, MCM7, MCMBP, MDC1, MEA1, METTL3, MFAP4, MICOS13, MICU1, MKI67, MMP15, MOGS, MRE11, MRPL10, MRPL14, MRPL16, MRPL22, MRPL24, MRPL3, MRPL33, MRPL53, MRPS10, MRPS11, MRPS12, MRPS14, MRPS15, MRPS16, MRPS17, MRPS18B, MRPS2, MRPS21, MRPS22, MRPS23, MRPS24, MRPS25, MRPS26, MRPS27, MRPS28, MRPS31, MRPS33, MRPS34, MRPS35, MRPS5, MRPS6, MRPS7, MRPS9, MSI1, MSTO1, MT-ATP8, MT-CO2, MTA1, MTA2, MTFR1, MTFR1L, MTMR7, MYCBP, MYH10, MYL4, MYL6, MYLK, MYLK2, MYO1B, MYO1C, MYO6, NAA15, NAE1, NAMPT, NAP1L1, NAP1L4, NAPA, NCALD, NCOA3, NDUFA10, NDUFA5, NDUFA7, NDUFA8, NDUFA9, NDUFAF2, NDUFAF3, NDUFAF4, NDUFB4, NDUFS2, NDUFS3, NDUFS7, NDUFS8, NEK9, NELFB, NFYA, NIBAN2, NIPSNAP1, NIPSNAP2, NKAP, NOL8, NOLC1, NONO, NOP14, NOP16, NPEPPS, NPLOC4, NPM1, NSF, NSFL1C, NSUN2, NT5C3A, NT5DC3, NTPCR, NUCB1, NUCLEOLIN, NUDC, NUDT14, NUDT21, NUP153, NUP93, NUSAP1, NUTF2, NXN, OARD1, OPA1, OSBP, OSBPL11, OSBPL3, OSBPL9, OTUB1, OXA1L, P4HA1, P4HB, PABPC4, PABPN1, PAFAH1B2, PALM2AKAP2, PARP1, PARP2, PAXBP1, PAXX, PBK, PBX2, PCBP1, PCBP2, PCM1, PCMT1, PCNA, PDCD10, PDCD2L, PDCD5, PDCD6, PDE12, PDHA1, PDHB, PDIA6, PEF1, PES1, PFAS, PFDN2, PFDN6, PFKL, PFKP, PGAM4, PGAM5, PGP, PGRMC1, PHB1, PHB2, PHF8, PHGDH, PHKA1, PHKA2, PHKB, PHKG2, PIMREG, PITHD1, PKM, PKN1, PKP2, PLCD1, PLEC, PLK4, PNKP, PNN, POLR2B, POLR2E, POLRMT, PPA1, PPAT, PPFIBP1, PPIA, PPIL3, PPM1A, PPM1B, PPM1G, PPME1, PPOX, PPP1CC, PPP1R7, PPP2R1A, PPP2R2A, PPP3CA, PPP3CB, PPP3CC, PPP4R1, PRC1, PRDX1, PRDX2, PRDX3, PRDX4, PRKACB, PRKAR1A, PRKAR2A, PRKAR2B, PRKCSH, PRKDC, PRMT1, PRMT5, PROSER3, PRPF19, PRPF3, PRPF31, PRPF4, PRPF40A, PRPF6, PRPS2, PRPSAP1, PRRC2A, PRRC2C, PRXL2B, PSMA1, PSMA3, PSMA5, PSMA6, PSMB2, PSMC1, PSMC2, PSMC3, PSMC4, PSMC5, PSMC6, PSMD1, PSMD11, PSMD12, PSMD13, PSMD14, PSMD2, PSMD3, PSMD4, PSMD5, PSMD6, PSMD7, PSMD9, PSME1, PSME2, PSME3, PSMG2, PTCD3, PTGES2, PTGES3, PTPMT1, PTPN23, PUF60, PUM1, PYGL, QKI, RAB10, RAB11FIP5, RAB21, RAB2A, RAB5C, RAB7A, RAB8A, RABL3, RABL6, RACGAP1, RAD23B, RAD50, RAE1, RALA, RALB, RAMAC, RAN, RANBP1, RANBP3, RAP1B, RAP1GDS1, RARS1, RAVER1, RBBP7, RBM14, RBM17, RBM25, RBM26, RBM27, RBM39, RBM42, RBX1, RCN1, RCN2, RDH13, RENBP, RFC1, RFC2, RFC3, RFC4, RFC5, RHOA, RICTOR, RIOX1, RMDN1, RNF17, RNF187, RNGTT, RNMT, RNPS1, RO60, ROPN1L, RP9, RPA1, RPA2, RPA3, RPL10, RPL10A, RPL11, RPL12, RPL13, RPL14, RPL15, RPL17, RPL18, RPL18A, RPL19, RPL21, RPL22, RPL23, RPL23A, RPL24, RPL26L1, RPL27, RPL27A, RPL28, RPL29, RPL3, RPL30, RPL31, RPL32, RPL34, RPL35, RPL35A, RPL36, RPL37A, RPL38, RPL4, RPL5, RPL6, RPL7, RPL7A, RPL8, RPL9, RPLP1, RPLP2, RPN1, RPN2, RPRD1A, RPS10, RPS11, RPS12, RPS13, RPS14, RPS15, RPS15A, RPS16, RPS18, RPS19, RPS2, RPS20, RPS21, RPS23, RPS24, RPS25, RPS27, RPS27L, RPS28, RPS29, RPS3, RPS3A, RPS4X, RPS5, RPS6, RPS7, RPS8, RPS9, RRM1, RRP12, RRP15, RRP1B, RSRC1, RSRC2, RTCB, RTKN, RTRAF, RUVBL1, RUVBL2, RYR2, S100A10, S100A11, S100A13, S100A2, S100A4, S100B, SAE1, SALL2, SAMD1, SART1, SATB2, SBF1, SCAF1, SCAF11, SCIN, SCO1, SCO2, SDE2, SDF2, SDF4, SDHA, SDHB, SEC16A, SEC22B, SEC23A, SEC23B, SEC61B, SEC62, SERBP1, SERPINH1, SESTD1, SET, SETDB1, SF1, SF3A1, SF3A3, SF3B1, SF3B2, SF3B3, SF3B4, SF3B6, SFPQ, SFXN1, SFXN2, SFXN4, SGF29, SGTA, SH3GL1, SH3GLB1, SHCBP1L, SHMT2, SHTN1, SKA2, SKI, SKP1, SLC16A1, SLC25A1, SLC25A11, SLC25A13, SLC25A24, SLC25A3, SLC25A4, SLC25A5, SLC25A6, SLC30A9, SLC39A7, SLC6A20, SLFN11, SLIRP, SLK, SLU7, SLX9, SMARCA4, SMARCB1, SMARCC1, SMARCC2, SMARCE1, SMC1A, SMC2, SMC3, SMC4, SNRNP200, SNRPB2, SNRPD2, SNRPD3, SNRPE, SNRPF, SNRPG, SNW1, SNX1, SNX10, SNX2, SNX27, SNX5, SNX6, SOAT1, SPA17, SPOUT1, SPTAN1, SPTBN1, SQOR, SREK1, SRI, SRP14, SRP9, SRRM1, SRRM2, SRRT, SRSF1, SRSF11, SRSF2, SRSF3, SRSF4, SRSF5, SRSF6, SRSF7, SSB, SSBP1, SSR3, SSR4, SSRP1, STAT1, STAU1, STIP1, STOML2, STRAP, STUB1, STX17, SUB1, SUMO2, SUPT16H, SUPT4H1, SUPT5H, SUPT6H, SWAP70, SYNCRIP, TAGLN, TAMM41, TARDBP, TBC1D1, TBC1D4, TBCD, TBCE, TBCEL, TCEAL8, TCOF1, TCP1, TDRKH, TDRP, TECR, TELO2, TESC, TFAM, TFE3, TFEC, TFG, TFRC, TGFBI, TGM2, THRAP3, THUMPD3, TIAL1, TIMM13, TIMM44, TIMM50, TIPRL, TLN1, TLX1, TMCO1, TMED10, TMEM263, TMPO, TNKS, TNRC6B, TNRC6C, TOMM22, TOMM40, TOMM70, TOP2A, TOP3A, TOR1AIP1, TP53BP2, TPD52L2, TPP2, TRA2B, TRAP1, TRAPPC3, TRIM21, TRIM28, TRIM32, TRIM38, TRIP10, TRIP12, TRIP13, TRMT10C, TRMT112, TSG101, TSLIG3B, TSR1, TTF2, TTLL12, TUBA1A, TUBB, TUBB2A, TUBB2B, TUBB3, TUBB4A, TUBB4B, TUBB6, TUBGCP2, TUBGCP6, TUFM, TXLNA, TXNL1, U2AF1, U2AF2, U2SURP, UBA1, UBA2, UBA5, UBA6, UBAP2L, UBE3A, UBE3C, UBQLN1, UBR1, UBR4, UBR5, UBR7, UBTF, UBXN1, UCHL1, UCHL3, UCHL5, UFD1, UFL1, UGGT1, UGP2, UPF1, UQCC2, UQCR10, UQCRB, UQCRC2, UQCRQ, URI1, USO1, USP14, USP19, USP5, USP7, USP9X, UTP23, UTS2, VAC14, VAMP8, VAPB, VARS1, VASP, VAT1, VBP1, VCL, VCP, VDAC1, VDAC2, VDAC3, VEZF1, VIM, VPS26A, VPS26B, VPS29, VPS35, VPS37C, VWA8, WARS1, WBP11, WDR1, WDR26, WDR70, WNK1, WRN, WRNIP1, XIRP2, XPC, XPNPEP1, XPO1, XPOT, XRCC1, XRCC5, XRCC6, XRN2, YBX1, YLPM1, YTHDF1, YTHDF2, YTHDF3, YWHAB, YWHAE, YWHAG, YWHAQ, YWHAZ, ZBTB21, ZC2HC1A, ZC3H15, ZC3H18, ZCCHC3, ZMYND10, ZNF501, ZNRD2
